Source: Rummagene, which extracts columns of genes from supplementary tables. Genes are given as human symbols even where the study used another organism, and not in the table's order.

Genes (7): CASP8, TGFB1, MAP3K1, MRPS30, LSP1, ESR1, FGFR2
Column: bcr2797.nxml--Genes_at_locus
Caption: Overall genetic associations were evaluated for each of the 1**2**  Estimated per-allele odds ratios and 95% confidence intervals for 12 SNPs, by availability of non-genetic risk factor information*FGFR2intergenicLSP1MAP3K1TOX3/TNRC9MRPS30COX11, STXBP4SLC4A7, NEK10CASP8TGFB1ESR1

Paper: PMC3046455
